Paper: PMC9046703
Source: Rummagene, which extracts columns of genes from supplementary tables. Genes are given as human symbols even where the study used another organism, and not in the table's order.

Column: mmc1.docx-0-Gene
Caption: Multimedia component 1
Genes (11): ARG1, CLEC4D, GAPDH, IFNA1, IL10, IL4, IL6, MRC1, TLR1, TLR4, TNF
